Paper: PMC10709462
Gene lists read by software from the paper's tables and supplementary files (Rummagene). Names were converted to human gene symbols, whatever the organism studied; row order is not kept.

Column: 41598_2023_49100_MOESM2_ESM.xlsx-Table_S1-Gene_names; 41598_2023_49100_MOESM2_ESM.xlsx-Table_S2-Total_protein_detected
Caption: Mass spectrometry of peptides from the extracted DNA-proteins complex identified 255 proteins (Table **S1**)  Supplementary Information 2
Genes (197): TPD52, SVOP, FAT3, ADRA1D, TPR, CANX, SLC25A27, SETD1B, HSCB, CASP14, MDH1, ALDOA, TIPARP, PCGF3, FLG2, DDX23, CCDC27, PHOSPHO1, IRAK2, DES, ARHGEF3, IMP4, HSP90B1, SP7, TKT, KRT1, MUC13, NAT14, SERPINB6, CYP21A2, HMGB1, KRT18, TUBB4B, C1QBP, HSPA9, RPL22, TPI1, HLA-DQB2, TDP1, KRT16, SLC6A18, CSRP1, NUCLEOLIN, PFKP, HNRNPU, GFI1, YWHAG, RNF144B, COL9A2, CKB, RBBP7, ENO1, MDH2, HINT1, ATP5F1A, HSP90AA1, PGK1, KRT8, LAMC1, NAP1L1, POGLUT3, YWHAE, APOD, LMNA, P4HB, CCL16, PA2G4, GPIHBP1, H4C1, YBX1, AZGP1, PDIA3, AFG2B, RPL23, MDK, CRELD2, BNIP3, RPL18, PRDX3, SMO, UBA1, HSPB1, PFN1, HSPD1, BMERB1, HSPA5, XRCC6, EIF3L, KRT10, PRDX1, VIM, SLC33A1, ACAP2, SOFU1, ANGPTL1, TUBB, PTGES3, ADAM22, C9, PARVA, KLRC2, JUP, RPS8, EPHA8, SNAI3, STX6, SMCHD1, PTMA, HSPA8, DSP, EEF1B2, KRT5, GRAMD1A, PPA1, LSMEM2, RPL14, SSR4, UBTF, PCBP1, LDHB, S100A11, LDHA, ALS2, PDIA6, TMEM87A, HNRNPA2B1, CHSY1, KRT2, RPLP2, PPIA, PKM, TYSND1, ATP5F1B, PLEKHG6, FASN, WDR7, EEF1G, PTPRZ1, TOMM40, RPL4, PRDX5, SNRPA, CPS1, DIP2B, CCT7, VCP, HBA1, CDRT15L2, MAML1, MUC4, GPR160, TMEM82, HSP90AB1, HNRNPH1, FAS, SLC13A5, CLTC, SACK1B, PSTPIP1, PKP3, RPS3A, ITGA5, HSPE1, KRT17, ALB, RPS12, TUFM, EPHA7, RPS28, ACAA2, GAPDH, CALML5, CFL1, HKDC1, HNRNPA0, FABP5, PNP, PDE4B, KRT9, BLTP2, VDAC1, IQGAP1, ALPK3, EEF2, ZNF26, PHGDH, HNRNPF, RPS21, NEK9, CYP2F1, LCOR, KLHL15, SLC6A19, NPM1, LCE5A, LRP1, SERBP1

Column: 41598_2023_49100_MOESM2_ESM.xlsx-Table_S4-Total_protein_detected
Caption: Mass spectrometry of peptides from the extracted DNA-proteins complex identified 255 proteins (Table **S1**)  Supplementary Information 2
Genes (1067): MAD1L1, PACS1, VPS18, DOK1, PSMB6, PRRC2B, PPP4C, FBLL1, EIF2AK2, MNAT1, MAN2B1, UBE3A, LACTB2, ZSCAN25, CFAP20, BRPF3, PYCR1, PFN1, DPH2, STXBP3, RAD51, RARG, BAZ2A, RCC1, LSM3, PLEKHH3, NUP188, TP53BP2, TFG, CDK6, ZNF830, CWF19L1, KIAA1143, EHD4, TMEM33, NCDN, RRM2, CCDC86, NEIL3, COPS3, DOHH, GTF2E1, PPP4R3B, NHP2, IDI1, PSMD14, PTDSS1, RBBP8, SGO2, CCDC174, LRSAM1, PDCD2, SP9, TRAFD1, CHMP4A, RPTOR, MLF2, RPS12, MED17, FRAT2, HIRA, SOX12, INTS10, BAHD1, UBA5, LIN7C, MED13L, MED26, MAP4K3, BOLA2, DMAP1, AMMECR1L, LSM14A, RSF1, GNAI2, RAD9A, DNAJC1, POLDIP2, CAPN7, SNAPC2, MRPS7, SETD3, GNB4, RPL23A, MED4, SRP72, EIF3E, PHF8, RNF216, RPAP1, MED30, MLLT10, FRS2, PUM3, STAT6, ALKBH4, ATXN10, HOXA13, CELF1, UBE2S, ERICH1, FARP1, PPP2R5C, NOP9, EIF5B, VTI1B, AFG2A, WWP2, CC2D1A, ID3, AGAP3, USP11, PLCB1, TRAPPC3, NPAT, MAP4K4, EXOC7, DDAH2, WDR73, LNPEP, ASS1, GOLGB1, ATR, KRI1, CDC45, BCL11B, NKAP, EIF3C, ANXA4, TRIM27, DDX52, BAG5, PPP1R12A, ADAM10, AMFR, DST, C8orf33, ABCB10, SENP6, TTI1, ATP7A, RUNX3, MICAL3, WDR13, CDCA3, PRPF39, EIF2S2, SBNO2, EPC1, GALNT2, GGCX, DHX30, CHAMP1, CLUH, PSMD13, TBC1D9B, CENPP, PEF1, YAP1, MAPKAP1, ACBD3, PPFIA1, MRTO4, NSD1, UTP23, ARID4B, BRCA2, ADAM15, PARD3, NOL12, MACF1, FANCD2, SAV1, NDUFA2, CNPY2, PLK1, SRSF9, IGFBP7, ANXA7, PDLIM3, ATG4B, FBXO30, KANSL2, ZGPAT, GOLIM4, ALCAM, SEL1L, SPART, HOOK3, COPB2, HOXC13, SMTN, STRAP, MSANTD4, ALDH3A1, FRYL, RBM17, STXBP4, ATP5PO, PLCD3, AUP1, HARS1, SPDL1, STX7, PSMC3IP, RFXANK, TANC2, ANAPC15, POLR1C, RNF181, SCAMP2, TMEM109, NOC3L, SEC23B, ILKAP, DNAJA2, SNRPD3, SDCBP, TUT4, ZC3H15, USP28, NDUFB4, TDP2, VPS41, MAP7D1, SRSF12, PSMA2, TRAPPC5, MGAT1, LYAR, COG6, ZNF629, GSS, VMA12, SMC5, PRKAA1, CGREF1, TRPT1, TOMM22, AGPS, PAK4, RALY, RFWD3, DNAJB6, LSM2, SLC4A7, CLK3, MT-CO2, SNAP29, SPTB, ARFIP2, CIT, NCR3LG1, PIAS3, VPS8, TRIM56, MVD, MCM8, GNAQ, PPP1R12B, DDN, ARHGAP19, RAD18, GPS1, TRIM11, IFT57, UBR2, TPRN, SMN1, HSF1, KPNA4, METTL13, UBE2I, GGA2, CD248, ACTR8, PIP4K2A, PLEKHG3, CAP1, PDCD11, PSMB5, CD2AP, GTF2A1, DNTTIP1, INO80, SH3PXD2B, CDC20, UQCRC1, PRDX4, TSEN54, SEC13, LAMTOR4, CC2D2A, FBXO28, PRMT2IP, INTS14, KIAA2013, DDX31, MFN1, RIPOR1, ROBO1, BRD3, PPWD1, SMG1, WDR83, FBXL18, RAB34, STAT1, CEP55, VPS4B, PEAK1, DNAJB2, LRRC8C, CCNH, CCDC102A, SLC38A10, CGGBP1, NEMF, ZBTB35, CCDC85B, DCAF13, ZBTB21, SMG8, SPECC1, DENND2B, PALD1, ALKBH5, MICALL1, KPNA1, LARP4B, GPC6, ATP6AP2, SIGMAR1, EIF3M, TRAF7, DDX49, AKT2, BUD23, EXOC8, DNAJB4, HAUS1, APLP2, RPL26, TPD52L2, SCAND1, NPTN, TMED1, SPTLC2, ARFGAP3, GMEB1, MED23, RMDN3, PTRH1, AEN, PRPS2, HGS, CCDC88A, GORASP2, EIF1, PCID2, TARS2, TCEAL4, PCYT1A, CTBP1, ZNF827, FARSA, ECT2, VTI1A, FARP2, SH3GLB2, MYOF, ZXDC, NKRF, UNC45A, UBR3, REL, POLE3, BRWD1, UBP1, INO80D, HACD3, LIG1, SWAP70, TLK2, PMPCB, LEMD3, TUBB3, NDC80, MRC2, TTF2, PLEKHF1, RNF169, TRIM26, MED6, LRRFIP1, RAB6A, PCBD1, SKA3, C9orf78, FNTA, RPS21, C1orf52, RING1, PATZ1, ZNF318, EXOC6, KANK1, CALD1, MBLAC2, GGA1, TRMT1L, ACSM3, CDKN2A, ASCC3, ANK3, RPL7L1, ENAH, CD276, PODXL2, POLR1F, INTS7, MARK2, NUP160, BUB1, KHDRBS2, PCNT, TIMM8A, CHP1, HSPA12A, SFXN3, GART, POLE4, CRK, TTC4, ARAP1, RPL13A, KIF15, E2F8, CCDC124, SCAF11, CFAP298, PAXX, VAMP3, POM121C, TFAM, NKX2-5, NCBP2, NOB1, HLA-B, RBM19, DNAJC11, VPS33A, WIPF2, SF3B6, CACNA2D1, ABL2, LRPAP1, CISD2, MRPL49, DEF6, DLST, AKT1S1, DHX40, HMGCS1, PMVK, MAPK14, ARFIP1, RBM6, PSMC5, TBL1XR1, CWC15, PMS2, NOP53, C1orf198, PDCD7, NANS, H2AC21, UXS1, GPRIN1, PMF1, SACM1L, L1CAM, NCLN, PPIE, ALKBH7, TBCA, SNRPE, BCAS2, GADD45GIP1, PEX5, CYB5R3, SLITRK5, NRDC, NUFIP2, GCC2, NR2F6, TNS3, ATP6AP1, SMAP1, FAHD2A, AHCYL2, AHCYL1, SLC25A3, STX5, PIK3C2B, UBE2C, GATA6, SNRPB2, RUNX1T1, MYO18A, RASAL2, UBXN4, SKP2, FYTTD1, INTS9, GON4L, SPECC1L, INTS6, LOX, ARMCX3, GNL2, USP36, CTNNAL1, PPFIBP1, INTS2, GJA1, MYL6B, COMMD8, EPHA4, ZNF346, GALE, RPP30, ABLIM1, CHTF8, RTRAF, TATDN1, GNL3L, FMNL3, RALA, DHX34, WRN, PTPN12, PLXNA1, ABHD5, CSNK1D, USF2, UHRF2, ANKRD54, CHD6, BLOC1S5, OSGEP, APBA3, IDH3A, ABCD2, AAK1, OTUD7B, MED16, XTBD1, UBE2E2, NECTIN1, UBN2, HLA-A, USP19, YES1, AFMID, TMF1, MSH3, SNTB1, L2HGDH, LRRFIP2, POLR3D, PPP1R16A, TMX2, PNPLA6, CTU1, TIMM8B, GPANK1, CNN2, HJURP, TMEM38B, PSEN1, COQ9, BANP, EXOSC7, NUP85, ANKRD17, SURF4, RHOG, CTNNA2, AGTPBP1, HSPG2, GORAB, SHROOM3, KANSL1, UTP15, CGN, SNIP1, ALDH18A1, TTC9C, MCAM, GNA13, TBC1D10B, LUZP1, PI4KA, DIMT1, L3MBTL2, NDUFB2, ELAVL2, ZNF668, ABCF1, TM9SF4, NECTIN2, ORC5, HEXIM2, LAMB2, FUT8, EIF2B4, RBM48, SEC31A, USP1, RHOXF2, SASS6, COG8, MIB2, STAT3, CHMP6, PPID, RNF170, MAGEA10, LIX1L, COPZ1, VASP, DDA1, SF3B4, RBM4B, MAN1A2, SRPK2, RLF, FRMD8, VPS39, COPS7A, BRIX1, ZC3H8, OTUB1, UTP18, SLX4, TJAP1, OGDH, COG5, STAG1, USP15, CRIP2, DCBLD2, EIF2B3, RABL6, ZCCHC10, ASCC1, UBAP1, KHDC4, PDXDC1, FAM219B, FAT4, WDR43, APP, CSK, GID8, DNAJC17, GTPBP3, KAT7, ZBTB43, SRPRA, NOL11, AFG2B, RBM22, ZNF106, MTOR, TRAP1, SEC61A1, GNB2, SCO2, CHAF1A, SYNE2, GMEB2, DUSP11, EMC8, UTP4, DEK, CCDC85C, ERCC6L, ARID5B, KCMF1, FAF1, DR1, PI4K2A, PRKAR2A, NKTR, SBNO1, CEP43, ROCK1, JMJD6, LIN54, HOMER3, PRAF2, TUBA4A, BRD7, DDX55, FSAF1, NSDHL, MYADM, NEDD1, VPS13C, DNAJC10, SLC2A1, CCDC47, ADGRL3, DCTN3, RAB18, STOM, AP2M1, SAPCD2, FBN2, CDK5RAP2, INPP5B, DCAF1, RAB3GAP2, COL6A1, CHD1L, NKD1, FBXO38, AGO1, CDC42BPB, OTUD6B, SEL1L3, NRDE2, TMEM132A, MRPL19, ATXN7, UTS2, TRIOBP, FKBP3, RBM3, SRRD, SSB, GRSF1, GTF2H4, KIF26B, CCDC43, HPS6, CUL1, PSMD1, SCAF1, SCARF2, GOSR1, PFDN6, ANXA11, FLNC, EMSY, SP100, GRWD1, RAB14, PALLD, ANAPC2, DAD1, POP7, AARS2, TEDC1, MIS12, THAP3, STRN3, RNF25, GFER, SACK1D, RCN2, RELL1, CENPE, ACAP1, TKFC, MRPL23, AP3M1, PANK2, SIRT7, MTCH2, SLU7, LRRC8A, ATL2, RABEP2, PIMREG, MED11, PLEKHF2, P3H4, LRP4, RERE, KYAT3, ENG, IPO11, ZNF292, POLR2F, CDCA5, DDX3X, LTN1, KEAP1, PCDH12, VASN, CLASP1, TSPYL2, MIOS, PMM2, FAM120C, ATM, HSPB8, KAT2A, RASSF7, TOX4, COL5A2, CBFB, TRIM16, RECQL, HK2, CCDC71, NOL3, PCYOX1L, ZNF48, SUDS3, FOXJ3, SNAPIN, ZBTB2, MDFIC, ZIC2, GOLT1B, STK11IP, XPO4, SRPRB, C1orf122, B3GALT6, PPHLN1, CNP, TOLLIP, THAP4, STK4, SBDS, ATP6V0D1, CNNM3, SHCBP1, ZNF598, PRMT3, FAM3C, DOCK6, CASK, RBM26, AKAP8L, FAH, USE1, ALDH9A1, DHPS, SETX, SMARCAL1, CHTOP, AMBRA1, EHBP1L1, ZHX3, EDC3, OTUD5, MECP2, EXOSC5, UBLCP1, ELP1, DCTPP1, GTF2IRD1, PIP4K2B, PIEZO1, TRIM41, ALDH2, FOXP4, BABAM2, FTO, CDK7, PDRG1, COPRS, SRPK1, PATL1, MCL1, COPG2, SYNC, PAXIP1, UIMC1, ARHGAP23, THOC6, CDYL, FNBP4, ANKFY1, CLN6, MPHOSPH8, DYNC2H1, PRPF18, ANAPC4, ARHGAP35, C11orf98, PNP, ZZZ3, KNDC1, DOCK9, EIF3K, PTPN14, ANKRD24, CDK4, SFXN4, ZEB2, CLCC1, MTCL2, DHX35, LRRC1, MAGOHB, CUL5, ADD3, FLOT1, CDK1, NELFB, TTF1, MAN2A1, ETF1, CNOT2, NUP107, MRI1, MPP7, URB1, SHKBP1, TRAF6, REPS1, RCCD1, SUN1, BLM, SIRT1, TUBG1, EHD1, ZFPM1, ASF1A, IRGQ, TRIM32, NUP214, CPPED1, CEP89, SUPT20H, NRM, MBD4, SLIRP, ATP5PF, NOP16, ERO1A, NEO1, PRAME, NELFCD, RAB2A, SDHA, MECOM, NUP43, PCM1, ORC2, SEC24A, NCOA3, TENT4B, YEATS2, EXOC2, NTMT1, GNL1, SLC12A7, KIF1A, DHX33, RBBP6, NDUFA13, TFE3, CHD1, NUP88, RFC5, BICRA, IQGAP3, FBXW8, MCM10, ELP3, TBK1, ARFGAP2, POLA2, TET2, CDS2, CEMIP2, LLGL1, FXR2, WDR6, NUP58, RAB5A, ARPC3, MPRIP, ATP5MF, ALKBH3, LZTR1, DDX6, RPL28, PRDX3, MCCC2, PRKAR1A, TOPBP1, DPCD, MORC3, CEP85, GCC1, RPF1, GNB1, UXT, STX16, USP13, APOL2, ITCH, MIEN1, PACSIN2, ANAPC7, RNF213, SPC24, TYMS, SSU72, PLEKHG4, TYK2, XRCC3, RAE1, RFT1, FLRT2, ROBO2, QSOX2, UVRAG, UTP25, DPYSL3, BCR, MSANTD2, DERA, EDF1, DDX59, MYO6, THUMPD1, STAU1, ANK2, IFT172, METTL3, COMMD3, STK26, DACH2, SIN3B, SRBD1, LRCH1, ABI1, ARHGEF18, PRXL2C, ACBD7, NR2C2, FAM91A1, UBE2G1, SFSWAP, MYO10, DGCR6L, ADNP2, GTF2H1, RIMOC1, CFAP410, ARMC6, GOLGA1, TICRR, VPS52, KLHL7, YME1L1, PURB

Column: 41598_2023_49100_MOESM2_ESM.xlsx-Table_S5-Gene_name
Caption: Mass spectrometry of peptides from the extracted DNA-proteins complex identified 255 proteins (Table **S1**)  Supplementary Information 2
Genes (15): AKT2, CDK4, NSD1, TRIM11, FBXO38, BRWD1, BRCA2, TIPARP, PA2G4, PTGES3, FOXP4, IFT57, CBFB, TFE3, SMAD4

Column: 41598_2023_49100_MOESM2_ESM.xlsx-Table_S12-Target_gene
Caption: Mass spectrometry of peptides from the extracted DNA-proteins complex identified 255 proteins (Table **S1**)  Supplementary Information 2
Genes (5): PTGES3, ZBTB2, SMAD4, CBFB, TIPARP
